Gene lists read by software from the paper's tables and supplementary files (Rummagene). Names were converted to human gene symbols, whatever the organism studied; row order is not kept.

Genes (10): AKT1, BCL2, PEBP1, PTEN, SNAI1, SNAI2, TNFRSF10B, TNFSF10, XIAP, YY1
Column: 13046_2017_Article_535.nxml--Gene_Product
Caption: underexpressed, or not significantly expressed in either case, and listed in Tables 1 and **2**  Compilation of Bioinformatics Pre- MM Gene product expression dataBcl-2Bcl-6FasLTNF-αYY1AKTCIAP1DR5E-cadherinFasNF-κBPTENRKIPSNAI1SNAI2TNFR-1TNFR-2TRAILXIAP

Paper: PMC5420138
